Paper: PMC10127205
Gene lists read by software from the paper's tables and supplementary files (Rummagene). Names were converted to human gene symbols, whatever the organism studied; row order is not kept.

Column: cb3c00040_si_003.xlsx-n_3_of_3-GENE
Caption: cb3c00040_si_003.xlsx
Genes (2058): AAGAB AAK1 AARS1 AARS2 ABCE1 ABCF2 ABITRAM ABL1 ABRACL ACAA1 ACAA2 ACACA ACADSB ACAT1 ACAT2 ACBD3 ACD ACIN1 ACLY ACOX1 ACTN4 ACTR2 ACTR6 ADA ADAR ADAT2 ADAT3 ADD1 ADH5 ADISSP ADK ADO ADPGK ADRM1 ADSL AFDN AFF4 AFG2A AFTPH AGFG1 AGFG2 AGTPBP1 AHCY AHDC1 AHNAK AHSA1 AHSG AIMP2 AIP AK2 AK6 AKAP1 AKAP11 AKAP12 AKAP8 AKAP8L AKAP9 AKIRIN1 AKIRIN2 AKR1B1 AKT1S1 AKT2 ALDH18A1 ALDH2 ALDH6A1 ALDH7A1 ALDOA ALG13 ALKBH1 ALKBH4 ALKBH5 ALMS1 ALX1 ALX4 AMOT AMPD2 ANAPC16 ANAPC7 ANKHD1 ANKLE2 ANKRD10 ANKRD13A ANKRD16 ANKRD17 ANKRD26 ANKRD39 ANKRD40 ANKRD54 ANKS1A ANLN ANP32A ANP32B ANP32E ANXA11 ANXA7 AP3M1 APBA3 APC APEH API5 APIP APPL1 APRT ARAF ARF4 ARF5 ARFGAP1 ARFGAP3 ARHGAP19 ARHGAP21 ARHGAP35 ARHGEF1 ARHGEF12 ARHGEF18 ARHGEF7 ARID1A ARIH2 ARL1 ARMC1 ARMC6 ARNT ARPC4 ARRB2 AS3MT ASMTL ASPM ASPSCR1 ASRGL1 ASXL2 ATG13 ATG2A ATG3 ATG4B ATG9A ATN1 ATOX1 ATP5PO ATP6V1A ATP6V1G1 ATXN10 ATXN2 ATXN3 ATXN7L3B AUNIP AURKA AVEN BABAM2 BACH1 BAG1 BAG2 BAG3 BAG4 BAG5 BAIAP2L1 BCAS2 BCAS3 BCL10 BCL2L12 BCLAF1 BCOR BCR BICD1 BICD2 BIN1 BIRC6 BKGD BLOC1S1 BLOC1S3 BLOC1S4 BLOC1S5 BLOC1S6 BLTP3B BOD1L1 BOLA1 BOLA3 BOP1 BORCS6 BPNT1 BPTF BRAP BRAT1 BRCC3 BRD8 BRIP1 BSDC1 BTF3 BUB1 BUB1B BUB3 BZW1 C10orf88 C11orf96 C15orf40 C17orf75 C1QBP C1orf174 C1orf35 C21orf91 C2orf69 C3orf38 C5orf22 C8orf33 C8orf88 C9orf40 C9orf78 C9orf85 CA8 CAAP1 CACUL1 CACYBP CAD CADM4 CALCOCO1 CAMK1 CAMK2G CAMSAP2 CAP1 CAPN2 CAPNS1 CAPRIN1 CAPZA2 CAPZB CARNMT1 CARS1 CASC3 CASP2 CASP7 CAST CAT CBL CBX1 CBX3 CBX8 CCAR2 CCDC102A CCDC181 CCDC22 CCDC28A CCDC28B CCDC50 CCDC85B CCDC85C CCDC93 CCDC97 CCHCR1 CCP110 CCS CCSAP CCT2 CCT3 CCT4 CCT5 CCT7 CCT8 CD2AP CD2BP2 CD320 CD99 CDC123 CDC16 CDC20 CDC25C CDC34 CDC42EP4 CDCA2 CDCA4 CDCA5 CDCA8 CDK2 CDK4 CDK5 CDK5RAP2 CDKAL1 CDKN2AIP CDKN3 CDR2 CECR2 CELF1 CELF2 CENPF CENPH CENPK CEP135 CEP170 CEP170B CEP350 CEP41 CEP44 CEP55 CEP63 CEP68 CEP85 CEP97 CERT1 CFAP36 CFAP97 CFL1 CGGBP1 CHAC1 CHAF1A CHCHD2 CHCHD3 CHCHD5 CHD4 CHDH CHEK1 CHEK2 CHERP CHLSN CHMP5 CHRAC1 CHTF18 CHTF8 CIAO1 CIAO2A CIAO2B CIAO3 CIAPIN1 CIC CINP CIP2A CISD2 CIZ1 CKAP4 CKAP5 CKB CLIC1 CLIC4 CLIC5 CLN5 CLNS1A CLP1 CLTB CLTC CLUH CNBP CNN2 CNN3 CNOT1 CNOT10 CNOT12 CNOT2 CNP COA4 COA7 COG4 COIL COL6A1 COMMD9 COMT COPB1 COPE COPS4 COPS6 COPS7A COPS7B COQ3 COQ8B CORO1C COX6B1 COXFA4 CPNE1 CPOX CPPED1 CPSF3 CPSF6 CRACD CRBN CREBZF CRKL CRTC1 CRTC2 CRTC3 CRYBG3 CRYZL1 CSDE1 CSE1L CSK CSPP1 CSRNP2 CSRP2 CSTB CSTF2 CSTF2T CTBP1 CTBP2 CTH CTIF CTNND1 CTPS1 CTSB CTSC CTSD CTTN CTU1 CTU2 CUEDC1 CUL4B CUTA CUTC CUX1 CWC27 CWF19L1 CYRIB DARS1 DARS2 DAXX DAZAP1 DAZAP2 DBN1 DBNL DCAF1 DCAF10 DCAF13 DCAF16 DCAF5 DCAF7 DCAF8 DCK DCP1A DCPS DCTN1 DCTN2 DCTN3 DCTN4 DCTN6 DCTPP1 DCXR DDI2 DDT DDX17 DDX20 DDX21 DDX41 DDX46 DDX5 DDX59 DEK DENND4C DENR DESI1 DFFA DFFB DGCR6 DGCR6L DGCR8 DGKZ DHX30 DHX40 DHX9 DIAPH1 DICER1 DIDO1 DIP2A DIS3 DLAT DLD DLG1 DLGAP4 DLGAP5 DMWD DNAAF10 DNAAF2 DNAAF5 DNAJA1 DNAJB6 DNAJC12 DNAJC17 DNAJC2 DNAJC7 DNM1L DNM2 DNMT1 DNTTIP1 DOCK7 DOHH DOK1 DPH2 DPYSL2 DPYSL5 DRG1 DSG2 DSP DSTN DTL DTNA DTYMK DUS1L DUS2 DUS3L DUS4L DUSP12 DUSP3 DUT DVL2 DYNC1H1 DYNC1LI1 DYNC1LI2 DYNC2I1 DYNC2I2 DYNLT3 E2F4 EAF1 EARS2 ECD ECHDC1 ECHS1 EDC3 EDC4 EDRF1 EEF1A1 EEF1A2 EEF1B2 EEF1E1 EEF1G EEF2 EFHD2 EFL1 EFTUD2 EHMT1 EIF1 EIF1AD EIF2AK1 EIF2B3 EIF2B4 EIF2D EIF3B EIF3D EIF3G EIF3H EIF3I EIF3J EIF3K EIF3M EIF4A1 EIF4A2 EIF4E EIF4EBP2 EIF4ENIF1 EIF4G1 EIF4G3 EIF5 EIPR1 ELAC2 ELF2 ELL ELOB ELP2 ELP4 ELP6 EMC8 EN2 ENAH ENDOG ENOPH1 ENOSF1 ENY2 EP300 EP400 EPB41L2 EPRS1 EPS15 ERBIN ERC1 ERCC6 ERF ERI1 ERO1A ERP29 ERP44 ESD ESPNL ESS2 ESYT1 ETFB ETHE1 EWSR1 EXO1 EXOC2 EXOC6 EXOSC4 EXOSC5 EXOSC6 EXOSC7 EXOSC8 EYA4 FABP5 FADD FAM110A FAM110B FAM117B FAM120A FAM168A FAM168B FAM171A2 FAM177A1 FAM193A FAM193B FAM222B FAM229B FAM50B FAM53B FAM53C FANCA FANCD2 FARSA FASN FBL FBLIM1 FBXO30 FBXO44 FBXO5 FCHSD1 FDX2 FGFR1OP2 FHL1 FHL2 FHL3 FHOD1 FIGNL1 FIP1L1 FKBP10 FKBP4 FKBP8 FLCN FLII FLNA FNBP1 FNBP1L FNBP4 FOXC1 FOXK1 FOXM1 FOXO1 FOXP1 FOXP4 FRMD8 FSAF1 FSTL1 FTO FTSJ1 FUBP1 FUBP3 FXR2 G6PD GAB1 GABPB1 GADD45GIP1 GAK GAMT GAPDH GAPDHS GAPVD1 GART GATA6 GATAD2B GATB GATC GATD1 GBA1 GBF1 GCC1 GCC2 GCDH GCFC2 GCLM GDI2 GEMIN2 GEMIN6 GEMIN7 GEMIN8 GEN1 GFER GFPT1 GGCT GID8 GIGYF1 GIGYF2 GINS3 GLCCI1 GLI2 GLI3 GLO1 GLOD4 GLRX GLRX2 GLRX5 GMEB1 GMEB2 GMPPA GMPPB GMPR2 GMPS GNAI2 GNB1 GNB1L GNB2 GNB5 GNL3 GNL3L GOLGA2 GOLGA3 GOLGA4 GOLGB1 GOLPH3 GOLPH3L GON7 GOPC GORASP2 GPATCH2 GPATCH3 GPATCH4 GPATCH8 GPHN GPKOW GPRIN1 GPSM1 GPT2 GRB2 GRIK2 GRIPAP1 GRN GRPEL2 GRSF1 GRWD1 GSG1 GSK3B GSTK1 GSTM3 GSTP1 GSTZ1 GTF2B GTF2E1 GTF2H2 GTF2H2C GTF2I GTF3C1 GTF3C6 GTSE1 GUK1 H3C15 HABP4 HADHB HAT1 HAUS6 HAUS7 HAUS8 HCCS HCFC1 HDAC1 HDAC2 HDAC3 HDAC8 HDDC2 HDDC3 HDGF HDGFL2 HDHD3 HDHD5 HDLBP HEATR3 HECTD1 HELLS HES1 HEXIM1 HEXIM2 HGH1 HGS HIGD2A HINT1 HINT3 HJURP HK2 HMBS HMGB3 HMGCS1 HMMR HNRNPA2B1 HNRNPA3 HNRNPD HNRNPDL HNRNPF HNRNPH1 HNRNPH2 HNRNPK HNRNPL HNRNPM HNRNPU HNRNPUL2 HOMER1 HOOK1 HOOK3 HOXA10 HOXA13 HOXA5 HOXB6 HOXC10 HOXD11 HOXD13 HPF1 HPRT1 HROB HS1BP3 HSCB HSD17B10 HSDL2 HSP90AA1 HSP90AB1 HSP90B1 HSPA4 HSPA4L HSPA8 HSPBP1 HSPD1 HSPH1 HUS1 HUWE1 HYCC1 HYLS1 IAH1 IBA57 ID1 ID4 IDH1 IDH2 IDH3G IFIT5 IFT22 IFT27 IFT74 IK IKBKG IL17RA ILK ILRUN IMMT IMPACT IMPDH1 IMPDH2 INA INF2 INPPL1 INTS1 INTS13 INTS14 IPO4 IPO5 IPO7 IQGAP1 IQSEC1 IRAK1 IRF2BP1 IRGQ IRS4 ISCU ISYNA1 ITFG2 ITGB3BP ITPA ITPKA JADE3 JMJD1C JMJD4 JOSD1 JPH1 JUP KANSL1 KCTD12 KCTD20 KCTD3 KCTD5 KDM3B KEAP1 KHNYN KHSRP KIAA0513 KIAA1671 KIF11 KIF1A KIF1B KIF20A KIF23 KIF2A KIF2C KIF3A KIF5A KIF7 KIFBP KIN KIZ KLC4 KLHDC3 KLHL11 KLRG2 KMT2B KNL1 KNOP1 KNSTRN KPNA2 KPNA4 KPNB1 KRABD3 KRI1 KRT79 L3HYPDH LAGE3 LAMTOR2 LAMTOR5 LANCL2 LAP3 LARP4 LARP4B LARP6 LARS1 LBX1 LCORL LDHB LEF1 LEMD3 LEO1 LGMN LIMA1 LIMCH1 LIMD1 LIN28B LIN37 LIN7A LIN7C LIN9 LLGL1 LMNA LMNB1 LMNB2 LMO7 LONRF2 LPP LRBA LRRC1 LRRC40 LRRC41 LRSAM1 LSM14A LSM14B LSM2 LSM7 LSS LTAP1 LTN1 LTV1 LUC7L3 LUZP1 LYPLA1 LYRM7 LYSMD1 MACF1 MACIR MACROD1 MAF1 MAGED2 MAML1 MAP1A MAP1B MAP1S MAP2K1 MAP2K2 MAP2K4 MAP2K7 MAP3K4 MAP4 MAP4K4 MAP7D1 MAP7D2 MAP7D3 MAP9 MAPK9 MAPKAPK2 MAPKAPK3 MAPRE1 MAPRE2 MAPRE3 MARCKSL1 MASTL MAT2A MATR3 MBIP MCCC2 MCL1 MCM10 MCM3 MCM3AP MCM4 MCM5 MCM6 MCM7 MCM9 ME2 MECR MED1 MED10 MED15 MED21 MED26 MED4 MED7 MED8 MEPCE METAP1 METTL13 METTL16 METTL3 MEX3C MEX3D MGA MGARP MGME1 MGRN1 MICALL1 MICOS10 MID1 MID1IP1 MIDEAS MIEN1 MIF MIF4GD MINDY3 MINDY4 MINPP1 MIPOL1 MIS18A MITF MIX23 MKI67 MKLN1 MKRN1 MKRN2 MLST8 MMAB MMADHC MNAT1 MND1 MNX1 MORC3 MORN1 MPG MPI MPP1 MPRIP MPST MRI1 MRM3 MRPL10 MRPL12 MRPL42 MRPL50 MRPL54 MRPL58 MRPS11 MRPS18B MRPS18C MRPS30 MRPS31 MRPS6 MRTFB MSANTD2 MSH3 MSH6 MSRB2 MSTO1 MTA2 MTFR1 MTFR1L MTG1 MTHFD1 MTHFD1L MTHFD2 MTMR1 MTMR12 MTMR14 MTMR2 MTMR3 MTPN MTR MVB12A MVD MXI1 MYBBP1A MYBL2 MYH9 MZT1 NAA10 NAA15 NAA30 NAA40 NABP2 NANOS1 NAP1L1 NASP NAV1 NBN NCAPG NCAPH NCAPH2 NCBP1 NCKIPSD NCOA1 NCOR1 NCOR2 NDRG2 NDRG3 NDUFA5 NDUFA8 NDUFAB1 NDUFB1 NDUFS6 NDUFS8 NDUFV2 NECAP1 NEK1 NEK3 NEK4 NEK9 NELFE NEURL4 NFATC2IP NFATC3 NFKB1 NFKBIL1 NFRKB NFS1 NFYC NHEJ1 NHLRC2 NHP2 NHSL3 NIT1 NIT2 NKAP NKIRAS2 NOC2L NOCT NOM1 NONO NOP58 NOPCHAP1 NOSIP NOTCH2 NPM1 NPM3 NRBF2 NRDC NSL1 NSMCE4A NSUN2 NSUN5 NT5DC1 NT5DC2 NTMT1 NTPCR NUBP1 NUBP2 NUDC NUDCD1 NUDCD2 NUDT15 NUDT16L1 NUDT9 NUFIP2 NUMA1 NUMB NUP153 NUP155 NUP188 NUP214 NUP35 NUP43 NUP50 NUP54 NUP58 NUP62 NUP88 NUP93 NUP98 NUSAP1 NUTF2 NVL OBI1 OCLN ODF2 OFD1 OGA OGFR OLA1 OPA1 ORC6 OSBPL11 OSGEP OTUB1 OTUD3 OTUD4 OTUD5 OTUD6B OTUD7B OTULIN OVCA2 OXR1 PA2G4 PABIR1 PABPC1 PABPC4 PAF1 PAICS PAIP2 PAK4 PALS1 PAN3 PAPOLA PARD3 PARG PARK7 PASK PAWR PAX6 PAXIP1 PAXX PBDC1 PBK PC PCBP1 PCBP2 PCLAF PCM1 PCMT1 PCNA PCNT PDCD2 PDCD2L PDCD6IP PDCL PDCL3 PDE4DIP PDIA3 PDLIM1 PDLIM5 PDP1 PDSS2 PEBP1 PEF1 PELO PELP1 PEPD PES1 PEX19 PFAS PFKFB3 PFN1 PGAM1 PGD PGK1 PGLS PGM1 PGM2L1 PGM3 PGP PGPEP1 PHACTR4 PHAF1 PHAX PHC2 PHF10 PHF3 PHF5A PHF6 PHGDH PHLDB2 PHLDB3 PHRF1 PI4K2B PI4KB PIBF1 PIMREG PIN1 PINX1 PITHD1 PITPNB PITX2 PJA1 PJA2 PKM PKN1 PKN2 PLA2G4A PLAA PLAAT3 PLEKHA5 PLEKHA7 PLEKHF2 PLEKHO1 PLEKHO2 PLIN2 PLIN3 PLOD1 PLOD3 PLPBP PLRG1 PLS3 PM20D2 PMF1 PML PNP PNPO POC5 PODXL2 POGK POLA1 POLA2 POLD1 POLD3 POLDIP2 POLDIP3 POLE POLE4 POLG POLR1G POLR1H POLR2B POLR2I POLR3D POLR3E POP1 POP7 POT1 PPA1 PPA2 PPAT PPCDC PPFIBP1 PPIA PPIL2 PPIL4 PPM1B PPM1G PPME1 PPP1R11 PPP1R18 PPP1R35 PPP1R37 PPP1R3D PPP1R7 PPP1R9B PPP2R1A PPP2R1B PPP4C PPP4R1 PPP4R2 PPP5C PPP6C PPP6R1 PPP6R2 PPP6R3 PPRC1 PPT1 PQBP1 PRC1 PRDX1 PRDX3 PRDX4 PRDX6 PREP PRIM2 PRKAA2 PRKAB1 PRKAR1A PRKAR2A PRKAR2B PRKDC PRKRA PRMT1 PRMT2IP PRMT5 PROSER2 PRP4K PRPF19 PRPF38B PRPF40A PRR12 PRR14L PRRC2A PRRC2B PRRC2C PRUNE1 PSAP PSAT1 PSIP1 PSMA1 PSMA2 PSMA4 PSMA5 PSMA7 PSMC1 PSMC2 PSMC4 PSMC5 PSMC6 PSMD1 PSMD10 PSMD14 PSMD2 PSMD4 PSMD7 PSMD9 PSME3 PSMF1 PSMG4 PSRC1 PTBP1 PTCD3 PTER PTGES3 PTPN11 PTPN23 PTPN7 PTRHD1 PUM1 PURA PURB PUS1 PYCR1 PYCR3 PYGO2 PZP QKI QRSL1 QSER1 R3HCC1 R3HCC1L R3HDM1 RAB11FIP1 RAB11FIP2 RAB11FIP5 RAB18 RAB21 RAB3GAP1 RABEP2 RABEPK RABGEF1 RABGGTB RABL3 RACGAP1 RACK1 RAD18 RAD51AP1 RAD51C RAD54B RAD54L2 RADX RAF1 RAI14 RAN RANBP1 RANBP2 RANBP9 RANGAP1 RAPGEF6 RARS1 RAVER1 RB1 RBBP4 RBBP7 RBM12B RBM14 RBM15B RBM17 RBM22 RBM25 RBM27 RBM33 RBM4 RBM41 RBM5 RBM6 RBM8A RBMXL1 RCAN1 RCC1 RCC2 RCCD1 RCOR3 RELA REXO4 RFLNB RFX7 RFXAP RILPL1 RIMOC1 RING1 RIOK2 RLF RNASEH2C RNF113A RNF114 RNF126 RNF146 RNF169 RNF187 RNF2 RNF20 RNF25 RNF40 RNF7 RNF8 RNGTT RNH1 RPA1 RPA2 RPAP1 RPAP2 RPAP3 RPE RPL10 RPL11 RPL12 RPL14 RPL17 RPL18 RPL18A RPL22 RPL23 RPL24 RPL27A RPL28 RPL3 RPL30 RPL32 RPL34 RPL36 RPL4 RPL5 RPL8 RPLP1 RPN1 RPP25 RPP25L RPP30 RPRD1A RPRD1B RPRD2 RPS11 RPS12 RPS14 RPS17 RPS2 RPS21 RPS23 RPS27A RPS28 RPS3 RPS3A RPS4X RPS5 RPS6 RPS6KB2 RPS8 RPSA RPUSD1 RPUSD2 RRBP1 RRM1 RRP15 RRP1B RRS1 RSBN1 RSBN1L RTCB RTF2 RTKN RTN3 RTRAF RUFY1 RUVBL1 RUVBL2 S100A11 SAC3D1 SAE1 SALL2 SAMHD1 SAP130 SAP30 SAP30BP SAPCD2 SARAF SARM1 SARS2 SART1 SASS6 SAV1 SAYSD1 SCAF1 SCAF11 SCLT1 SCML1 SCP2 SCRIB SCRN3 SDE2 SDHAF3 SEC13 SEC16A SEC24B SEC24C SECISBP2 SELENOO SENP3 SERBP1 SERGEF SETD1A SETD2 SETD7 SF1 SF3A1 SF3A3 SF3B6 SFPQ SGK3 SGTA SH2B1 SH3BP1 SH3GL1 SH3GL2 SH3PXD2A SH3PXD2B SH3RF1 SHB SHMT1 SHMT2 SHTN1 SIKE1 SIN3A SIRAL1 SIRT1 SKA3 SKP1 SLAIN1 SLAIN2 SLBP SLC4A1AP SLC4A2 SLC6A8 SLC7A6OS SLIRP SLK SLX4IP SMAP2 SMARCA4 SMARCAD1 SMARCAL1 SMARCB1 SMARCC1 SMARCD1 SMC1A SMC2 SMNDC1 SNAPC3 SNAPIN SND1 SNF8 SNRNP200 SNRNP40 SNRNP48 SNRNP70 SNRPC SNRPD2 SNRPD3 SNRPE SNRPF SNU13 SNW1 SNX1 SNX2 SNX6 SOD1 SON SORD SOX2 SP1 SP9 SPAG1 SPAG5 SPAG7 SPAG9 SPART SPAST SPATA33 SPATS2L SPC25 SPDL1 SPECC1 SPECC1L SPEN SPINDOC SPTAN1 SPTBN2 SPTY2D1 SQSTM1 SRGAP2 SRM SRP68 SRP9 SRR SRRM2 SRSF1 SRSF10 SRSF7 SRSF9 SRXN1 SS18 SS18L1 SSB SSRP1 STAMBP STAMBPL1 STAT1 STAU1 STIP1 STK24 STK25 STK26 STK39 STOML2 STRAP STRIP1 STRN STRN4 STUB1 STX1A STX2 STXBP4 STXBP6 SUGP2 SUGT1 SUN1 SUPT6H SURF2 SUZ12 SVBP SVIL SYAP1 TAB1 TACC3 TACO1 TADA3 TAF10 TAF15 TAF4 TAF7 TAGLN2 TANC1 TANC2 TANK TAOK2 TARBP2 TARDBP TAX1BP1 TBC1D13 TBC1D15 TBC1D22A TBC1D4 TBC1D5 TBC1D9B TBCB TBCC TBCE TBX3 TCAF1 TCEA1 TCEAL1 TCEAL8 TCERG1 TCF12 TCF20 TCF25 TCOF1 TCP1 TDG TELO2 TEPSIN TERF1 TES TET2 TEX9 TFAP4 TFDP1 THAP11 THOC1 THOC3 THOC6 THUMPD3 TIGAR TIMCC TIMM10 TIMM8A TIPRL TJAP1 TJP2 TKT TLE3 TLE4 TLK1 TLN1 TMEM131 TMF1 TMOD3 TMPO TNIP1 TNIP2 TNRC6A TNRC6B TNRC6C TOE1 TOMM20 TOMM34 TOMM40 TOP3B TP53 TP53BP1 TPI1 TPM4 TPR TPRN TPT1 TPX2 TRA2A TRA2B TRAFD1 TRAP1 TRAPPC13 TRAPPC4 TRAPPC5 TRIM25 TRIM28 TRIM33 TRIP11 TRIP13 TRIP4 TRIP6 TRMO TRMT1 TRMT10A TRMT10C TRMT112 TRMT1L TRMT2A TRMT61A TROAP TRUB1 TSC22D3 TSEN15 TSEN54 TSLIG2 TSLIG3B TSN TSPYL1 TSPYL4 TSR1 TSR2 TSSC4 TTBK2 TTC1 TTC33 TTC38 TTC4 TTK TTLL12 TTLL4 TUBA1C TUBB1 TUBB6 TUBGCP2 TUFM TUFT1 TWF2 TXLNA TXLNG TXN TXN2 TXNDC17 TYMS U2AF2 U2SURP UBA1 UBA52 UBAC1 UBAP2 UBAP2L UBE2F UBE2G2 UBE2K UBE2L3 UBE2M UBE2N UBE2O UBE2Q1 UBE2R2 UBE2S UBE3A UBL7 UBOX5 UBQLN4 UBR1 UBR5 UBR7 UBTD2 UBXN4 UBXN6 UCHL1 UCHL3 UCK2 UCKL1 UFC1 UIMC1 UNC45A UNCX UNK UPF1 UPF3B UPRT UQCC2 UQCRC1 UQCRC2 UQCRH URI1 UROD USF1 USO1 USP10 USP11 USP14 USP16 USP19 USP22 USP28 USP48 USP5 USP54 USP7 UTP18 UTRN VASP VBP1 VCF1 VDAC2 VDAC3 VGLL4 VHL VIM VPS11 VPS4A VPS4B VPS51 VRK3 WAC WAPL WASF2 WASHC5 WBP2 WDCP WDFY1 WDR1 WDR26 WDR4 WDR45B WDR47 WDR55 WDR6 WDR62 WDR73 WDR77 WDR83 WDR91 WDSUB1 WEE1 WHAMM WIPI2 WIZ WNK1 WRAP53 WTAP XIAP XPO1 XPO5 XPOT XRCC3 XRCC4 XRN2 XYLB YAE1 YEATS2 YJU2 YLPM1 YRDC YTHDF2 YWHAE YWHAG YWHAH YWHAQ YWHAZ ZBED3 ZBTB33 ZC3H11A ZC3H14 ZC3H15 ZC3H4 ZC3H8 ZC3HAV1 ZC3HAV1L ZC3HC1 ZC4H2 ZCCHC8 ZDBF2 ZDHHC8 ZFAND2B ZFAND5 ZFAND6 ZFC3H1 ZFP36L2 ZFP91 ZFYVE16 ZFYVE19 ZGPAT ZHX3 ZNF268 ZNF281 ZNF318 ZNF346 ZNF428 ZNF503 ZNF579 ZNF609 ZNF615 ZNF620 ZNF644 ZNF684 ZNF687 ZNF691 ZNF703 ZNF711 ZNF74 ZNF787 ZNF830 ZNHIT2 ZNHIT3 ZNRD2 ZRANB2 ZUP1 ZW10 ZWILCH ZWINT ZYX ZZZ3
